Paper: PMC6317994
Gene lists read by software from the paper's tables and supplementary files (Rummagene). Names were converted to human gene symbols, whatever the organism studied; row order is not kept.

Column: NIHMS1512145-supplement-5.xlsx-Sheet1-Table_S4_SNIP1_up-regulating_genes_identified_by_RNA-seq
Caption: Strikingly, 369 of 451 genes (81.8%) downregulated by SNIP1 depletion (**Table S4**)
Genes (380): ABCA5, ACBD6, ACTBL2, ACTN2, ADAMTSL4, ADIRF, ADPRS, AGAP2, AKAP7, AKR1A1, ALDH18A1, ALDOA, ANG, ANGEL1, ANKRD10, ANKRD16, AP3B2, ARIH1, ARV1, ATG4C, ATL3, ATXN2, BCAR3, BCL7C, BEST4, BEX5, BMS1, BORA, BORCS5, BRIP1, C10orf143, C10orf95, C14orf132, C15orf40, C15orf61, C19orf73, C1orf116, C1orf53, C2CD4C, CACNA2D2, CACNG7, CACYBP, CAMSAP3, CARD18, CASKIN2, CASZ1, CBX5, CCAR1, CCDC47, CCDC85B, CCDC86, CCNG2, CCSAP, CD180, CDC42BPA, CDC7, CDIP1, CDK18, CDK4, CELSR2, CENPT, CEP295, CHAMP1, CHRNA5, CIB1, CISD1, CLN6, CLUH, CLYBL, CNIH3, CNN3, CNTFR, COA6, COL13A1, COMMD6, COQ8A, COX20, COX5A, CRACD, CREM, CRYAB, CX3CL1, DACH1, DBP, DDX11, DDX21, DDX28, DDX42, DDX50, DDX55, DDX59, DEGS1, DESI2, DGKE, DHX40, DIS3, DLGAP3, DNAH14, DRC8, DSTYK, DUS2, DYRK3, EEF2K, EFNA2, EFNB2, EIF2B3, EIF2D, EIF3A, ENAH, ERCC5, FAM117A, FANCM, FBH1, FBXO28, FEM1B, FJX1, FKBP3, FKBP4, FLAD1, FLRT1, FNDC10, FOXO6, FRAT2, FUS, FXYD6, FZD4, GCN1, GDI2, GDPD1, GEMIN4, GFI1, GGACT, GLUL, GNG7, GOLGA8H, GPATCH4, GPR180, GPX7, H1-0, H2AX, HACD3, HASPIN, HEATR1, HECTD1, HES7, HIRIP3, HMGB1, HMX2, HNRNPA1, HNRNPF, HNRNPU, HRCT1, HSPA1L, IFT38, IGF1R, IGFL3, INO80E, INPP5J, INSM2, INTS14, IPMK, IPO13, IRF2BP2, ITFG2, ITGB1, ITGB4, IVNS1ABP, JKAMP, JMJD1C, JMJD4, KAT6B, KCTD12, KCTD5, KIF5A, KIF5B, KLLN, KMT2A, KPNA2, KRT14, KRT6A, KRT6B, KRT75, KRTAP20-4, KRTCAP2, L3HYPDH, LAMP1, LBR, LDHA, LIN9, LMCD1, LRP6, LRRC41, LTAP1, MAGEE1, MAN2C1, MAP1A, MAP2K5, MAP3K12, MAP3K21, MAZ, METTL26, METTL2A, MPG, MRPL24, MRPL57, MRPS14, MRPS15, MRPS16, MSI1, MTR, MYCBP2, MZT1, NACA, NAE1, NAP1L5, NBPF12, NBPF15, NGRN, NKD1, NOTCH2, NRN1, NUDT4, NUDT4B, NUP98, NUTF2, PAGR1, PARG, PARP1, PCBP2, PCDHB5, PCDHGC3, PCED1B, PDCD4, PDZD8, PGAP2, PHLDA2, PIBF1, PKM, PLCD1, PLK3, POGK, POLR3K, POU4F1, PPA1, PPCDC, PPDPF, PPFIA4, PPRC1, PPT1, PRDM10, PRDX3, PRMT2IP, PRR16, PTEN, PTP4A3, RAD51, RAMP2, RASSF2, RASSF9, RBBP6, RBM26, RCOR2, RCOR3, REEP3, RGMA, RNF150, RNF187, RNPS1, RPL13, RPLP1, RPS24, RPS3, RPS6KB1, RPS8, RRAGC, RTN4R, RUFY2, SALL4, SAP18, SBK1, SEMA3F, SETD1A, SFT2D2, SGMS1, SHOC1, SIRT1, SKA3, SLAIN1, SLC16A1, SLC1A3, SLC24A1, SLC6A16, SLC71A1, SLC7A5, SLC8A2, SLPI, SMARCD2, SMC3, SMIM12, SNRNP25, SNRPA1, SOCS3, SPANXC, SPHK1, SPRYD4, SRSF1, SSH1, ST3GAL3, SUPV3L1, SVIL, SYT7, TADA1, TAF5L, TARBP1, TARBP2, TARS3, TASOR2, TBC1D4, TCEAL2, TEK, TET1, TEX30, TFAP4, TIMM22, TIMM23B, TLCD2, TLE3, TLNRD1, TM2D3, TMEM222, TNNC1, TOMM20, TP73, TRAP1, TRIM46, TRIM65, TRIM67, TRIM8, TSEN54, TSNAX, TTC13, TTYH1, TUBD1, TXLNA, TYSND1, UBAC2, UBAP2L, UBE2G1, UBE2I, UBE2Q1, UBE2Q2, UCHL3, ULK3, UQCC6, UQCRH, URB2, USPL1, UTP11, VAMP4, WAPL, WASHC2A, WDR26, WDR74, WDR89, WNK2, WNT6, YBX1, YPEL2, YTHDF2, ZBED2, ZBTB37, ZFYVE27, ZIC5, ZMIZ1, ZNF326, ZNF689, ZNF771, ZXDA, ZYG11A, ZZZ3

Column: NIHMS1512145-supplement-4.xlsx-Sheet1-Table_S3_iTRAQ-based_quantitative_mass_spectrometry_to_identify_SNIP1-interacting_nuclear_proteins
Caption: (MAX dimerization protein), NKRF (NFKB repressing factor), and HIC1 (HIC ZBTB transcriptional repressor 1) (**Table S3**)
Genes (250): AATF, ACIN1, ACTC1, ADAR, AHCTF1, AQR, ARGLU1, ARL6IP4, ATAD2, ATP13A1, BCAS2, BCLAF1, BMS1, BUD13, C1QBP, C1orf35, CCDC12, CCDC86, CDC40, CDC5L, CDK13, CFAP20, CHD2, CHD4, CHERP, CIRSR, CLK2, CPSF2, CRNKL1, CWC15, CWC22, DCAF13, DDX10, DDX21, DDX24, DDX27, DDX50, DDX54, DDX56, DHX15, DSP, EBNA1BP2, EFTUD2, EIF4A3, EIF6, ENY2, ERH, ESF1, ESS2, FIBP, FIP1L1, FNDC7, FTSJ3, GAPDH, GNL3, GPATCH1, GTPBP4, H2AC25, HEATR1, HIC1, HLTF, HNRNPC, HNRNPF, HNRNPH1, HNRNPH3, HNRNPM, HNRNPU, HNRNPUL2, HSPA1A, HSPA8, IGLL5, IK, ILF3, ISY1, JUP, KAT6B, KHSRP, KRR1, LAS1L, LDHAL6B, LUC7L2, MACROH2A1, MACROH2A2, MAGOH, MATR3, MFAP1, MGA, MRPL15, MRPL24, MRPL43, MRPL49, MTHFD1, MYBBP1A, NBPF20, NGDN, NIP7, NIPBL, NKAP, NKRF, NKTR, NOC2L, NOC3L, NOL10, NOL11, NOL7, NOL9, NOLC1, NOP14, NOP2, NPM1, NUCLEOLIN, OGT, ORC4, PCNX3, PGAM5, PHF5A, PHRF1, PLRG1, PNN, POGZ, POLR2A, POLR2B, PPAN, PPIE, PPIG, PPIL1, PRKDC, PRP4K, PRPF19, PRPF38A, PRPF4, PRPF6, PRPF8, PSPC1, PUM3, RALY, RAN, RBM17, RBM22, RBM28, RBM8A, RBMX2, RBMXL1, RCL1, REXO4, RNF113A, RNPS1, RP1, RPF2, RPL10A, RPL11, RPL14, RPL17, RPL18, RPL23A, RPL27, RPL29, RPL3, RPL31, RPL32, RPL34, RPL35, RPL36, RPL4, RPL5, RPL6, RPL7, RPL7A, RPS11, RPS14, RPS2, RPS24, RPS3A, RPS4Y1, RPS4Y2, RPS6, RPS8, RPS9, RRP12, RRP9, RSL1D1, RSL24D1, RUVBL1, RUVBL2, S100A9, SAP18, SCAF1, SERPINB12, SF3A1, SF3A2, SF3A3, SF3B1, SF3B2, SF3B3, SF3B5, SF3B6, SLC25A3, SLC25A5, SNIP1, SNRNP200, SNRNP40, SNRNP70, SNRPA1, SNRPB, SNRPD1, SNRPD2, SNRPD3, SNRPF, SNW1, SON, SPEN, SPTA1, SRRM1, SRRM2, SRSF1, SRSF4, SRSF5, SRSF6, SRSF7, SRSF9, SSRP1, SUGP2, SUPT16H, SURF6, SYF2, TANC2, TARDBP, TCOF1, TERF2IP, TET2, THRAP3, TMCC3, TRA2A, TRA2B, TUFM, USP36, UTP11, UTP14A, UTP15, UTP4, UTP6, VARS2, WDR18, WDR3, WDR75, XAB2, XRN2, YTHDC1, ZC3H18, ZRANB2

Column: NIHMS1512145-supplement-2.xlsx-Sheet1-Unnamed_2
Caption: luciferase activation than OGT when co-overexpressed with 2 × VP16-TET2 (Figures 1D and S1A; **Table S1**)
Genes (979): AATF, ABLIM1, ABT1, ABTB1, ACYP2, ADNP, AEBP2, AGGF1, AHR, ALX1, ANK1, ANKEF1, ANKRA2, ANKRD1, ANKRD10, ANKRD22, ANKRD40, ANKRD44, ANKRD49, ANKRD54, ANKRD6, ANKRD7, ANKS3, ANKZF1, APOL6, ARHGAP17, ARNT, ARNT2, ASAP1, ASB1, ASB2, ASB3, ASB5, ASB6, ASB8, ASB9, ASF1A, ASF1B, ASH2L, ATF1, ATF2, ATF3, ATF4, ATF6, ATM, ATOH1, ATOH7, ATP6V0E2, ATXN3, B3GAT3, BACH1, BARX1, BATF, BATF2, BCL6B, BCOR, BFAR, BHLHE40, BIRC2, BIRC3, BLZF1, BMAL1, BMI1, BOD1L1, BOLA1, BOP1, BRCA1, BRCC3, BRD2, BRD7, BRD8, BRD9, BSPRY, BTF3, BZW2, C1D, C20orf144, CAMK4, CARF, CARHSP1, CBFB, CBLC, CBX4, CBX7, CBX8, CBY2, CCNC, CCNH, CCNK, CDC5L, CDK2, CDK4, CDK7, CDK9, CDKN2B, CDKN2D, CDX2, CEBPG, CERS2, CERS4, CGRRF1, CHEK2, CHRAC1, CIAO1, CLOCK, CLP1, CLPB, CNBP, CNN3, CNOT2, CNOT7, CNOT8, COPS2, COPS3, COPS4, COPS5, COPS6, CPSF4, CREB1, CREB3, CREB3L1, CREB3L2, CREB3L4, CREB5, CREM, CRIP1, CRIP2, CRX, CSDC2, CTBP2, CTCF, CTDSP1, CTDSP2, CTTN, CXXC1, DACH1, DAZAP2, DCP1A, DCUN1D1, DCUN1D4, DCUN1D5, DDIT3, DDX20, DDX54, DEDD, DEDD2, DEK, DLX1, DLX2, DLX3, DLX4, DLX5, DLX6, DMP1, DMRT1, DMRTC2, DNMT3A, DPF2, DRAP1, DRG1, DUT, E2F3, E2F6, E2F8, E4F1, EBF1, EBF4, ECD, EDF1, EED, EGLN1, EGR1, EGR2, EHF, EHMT2, EIF2B2, EIF3F, EIF3H, EIF5, ELAVL2, ELF1, ELF3, ELF4, ELF5, ELK1, ELK3, ELOA, ELOB, ENPP2, EPAS1, ERCC2, ERCC3, ERCC8, ERF, ERG, ERG28, ERI1, ESR2, ESRP2, ESRRA, ESRRG, ETS2, ETV5, ETV6, EWSR1, EZH1, EZH2, FABP1, FAH, FAM171B, FBLIM1, FBXO24, FEM1C, FEZF2, FGD5, FHL1, FHL2, FHL3, FHL5, FLI1, FOS, FOSL2, FOXA1, FOXA3, FOXM1, FOXN2, FOXN3, FOXO3, FOXP1, FOXP2, FOXP4, FOXS1, FUS, G2E3, GABPB1, GADD45G, GAS7, GATA1, GATA2, GATA3, GATAD2B, GCDH, GCSH, GLI1, GLIS3, GLYCTK, GLYR1, GMEB1, GPANK1, GPKOW, GTF2B, GTF2E2, GTF2F1, GTF2H2, GTF2H3, GTF2IRD1, GTF3C5, HAND1, HBP1, HCFC1, HCLS1, HDAC11, HDAC3, HDAC6, HDAC7, HDAC8, HDGFL2, HES2, HESX1, HEY1, HEY2, HEYL, HIF1AN, HLF, HLX, HMBOX1, HMG20A, HMGB1, HMGB2, HMGB3, HMGB4, HMGN1, HMGN2, HMGN5, HNRNPAB, HNRNPD, HNRNPR, HNRNPUL1, HOPX, HOXA1, HOXA3, HOXA5, HOXA6, HOXA9, HOXB13, HOXB6, HOXB7, HOXB9, HOXC10, HOXC4, HOXD3, HSBP1, HSF1, HSF2, HSPBAP1, HTATIP2, HTATSF1, ID1, ID2, ID3, IFI16, IFNAR2, IKBKG, IKZF1, IKZF2, IKZF3, IKZF5, ILF3, ING2, ING3, ING4, ING5, INTS12, INVS, IRF2, IRF2BP1, IRF3, IRF4, IRF5, IRF6, ISL1, JADE1, JADE2, JMJD6, JUN, JUNB, KANK2, KAT2A, KAT7, KCMF1, KDM3A, KDM3B, KDM4B, KDM8, KEAP1, KHDRBS1, KIF1B, KLF10, KLF11, KLF12, KLF15, KLF17, KLF4, KLF6, KLF7, KLF9, KLHL12, KLHL26, KLHL29, KRR1, KXD1, L3MBTL2, LASP1, LCOR, LCORL, LDB1, LDB3, LDOC1, LEF1, LENG9, LHX4, LHX8, LIMK2, LIMS1, LIMS2, LIN28A, LMCD1, LMO1, LMO2, LMO4, LMX1A, LMX1B, LPXN, LRSAM1, LSM4, LSM6, LZTR1, MAFG, MAGED1, MAP3K12, MBD3, MBNL1, MBNL3, MBTPS1, MCM2, MCM3, MCM4, MCM5, MCM6, MCM7, MCM8, MCRS1, MED1, MED14, MED15, MED16, MED17, MED21, MED24, MED30, MED31, MED4, MED7, MED8, MEF2A, MEF2B, MEF2C, MEN1, MEOX1, MEOX2, MESP1, MGRN1, MID1, MID2, MIER2, MKRN2, MKRN3, MLLT3, MLLT6, MLX, MMS19, MNAT1, MPND, MRI1, MRPS17, MRPS25, MRTFB, MSC, MSL3, MSX2, MTA1, MTA3, MTERF3, MTF1, MTF2, MTPN, MXD3, MXD4, MXI1, MYBL2, MYCL, MYCN, MYEF2, MYF6, MYNN, MYOG, MZF1, NAB1, NAB2, NCOA4, NCOA5, NDFIP2, NDN, NDRG2, NDRG4, NELFA, NELFCD, NEUROD1, NEUROD6, NEUROG1, NFATC2IP, NFATC3, NFE2, NFE2L2, NFIA, NFIB, NFIL3, NFKBIA, NFKBIB, NFKBIE, NFYA, NFYB, NHLH1, NIF3L1, NIFK, NKD2, NME1, NMI, NR0B1, NR0B2, NR1D2, NR1H2, NR1H3, NR1I2, NR1I3, NR2C1, NR2C2, NR2E1, NR2E3, NR3C1, NR4A1, NR4A2, NRARP, NRBF2, NRF1, NRIP1, NUDT12, NUFIP1, NUP42, NUPR1, OLIG3, ORC2, OSBPL6, OSR2, OTX1, OTX2, OVOL1, OVOL2, PAF1, PAPOLA, PARN, PAX3, PAX6, PAX8, PBRM1, PBX3, PBXIP1, PCBD1, PCBD2, PCDH1, PCGF1, PCGF2, PCGF5, PCGF6, PDLIM3, PDLIM4, PDLIM5, PER1, PER3, PEX2, PFDN1, PHC1, PHF1, PHF10, PHF13, PHF19, PHF20L1, PHF21A, PHF21B, PHF23, PHF5A, PHF7, PHIP, PHTF1, PIAS2, PIAS3, PIKFYVE, PITX1, PITX2, PIWIL1, PIWIL2, PKNOX1, PLEKHF2, PLRG1, PLXNA1, POGZ, POLE, POLE3, POLE4, POLR1C, POLR1D, POLR1E, POLR1H, POLR2A, POLR2C, POLR2D, POLR2E, POLR2H, POLR2I, POLR2J, POLR2K, POLR2L, POLR3D, POLR3E, POLR3F, POLR3K, POU2AF1, POU2F1, POU2F2, PPARA, PPARD, PPARG, PPP1R12C, PPP1R1B, PPP2R1A, PPP5C, PQBP1, PRDM15, PRDM4, PREB, PRICKLE3, PRKAR1A, PRSS35, PSMC5, PSMD10, PSMD9, PTGES2, PWP1, RAB11A, RAB15, RAB18, RAB1B, RAB2A, RAB8A, RAB8B, RAG1, RAI1, RAI14, RARB, RB1, RBL1, RBM10, RBM14, RBM22, RBM26, RBM4, RBPJ, RCBTB1, RCOR3, RELA, REM2, REPIN1, RET, RFFL, RFX2, RFX3, RFX4, RFX5, RFX6, RHOBTB1, RHOBTB3, RING1, RLIM, RNF10, RNF103, RNF11, RNF111, RNF113A, RNF115, RNF128, RNF13, RNF139, RNF145, RNF146, RNF167, RNF183, RNF185, RNF2, RNF24, RNF25, RNF26, RNF32, RNF34, RNF38, RNF40, RNF41, RNF6, RNF7, RNF8, ROGDI, RORA, RORC, RPL14, RPS6KA4, RSRC1, RUFY1, RUFY2, RUNX1T1, RUVBL1, RUVBL2, RXRA, RXRB, RXRG, RYBP, SALL2, SAP18, SCAP, SCMH1, SERPINA3, SF3B2, SHOX2, SIRT1, SIRT2, SIRT3, SIRT5, SIRT6, SIRT7, SIX1, SIX2, SKP1, SMAD1, SMAD2, SMAD4, SMAD5, SMAD9, SMARCA2, SMARCD1, SMARCE1, SNAI1, SNAI2, SNAPC2, SNF8, SNIP1, SOHLH2, SOX15, SOX2, SOX30, SOX5, SOX6, SOX7, SP100, SP2, SPIB, SPIC, SPRYD4, SQSTM1, SREBF1, SRSF5, SSBP2, SSBP3, SSBP4, ST6GAL2, STAG1, STAMBP, STAT1, STAT2, STAT3, STAT4, STAT5A, STAT6, STMN2, STPG2, STRAP, SUPT3H, SUPT4H1, SUPT5H, SUPT7L, SYAP1, TADA2A, TADA3, TAF11, TAF12, TAF1A, TAF1B, TAF1C, TAF5L, TAF6L, TAF7, TAF9, TARDBP, TBX22, TBX6, TCEAL1, TCF12, TCF19, TDP2, TEAD2, TEAD3, TEAD4, TEF, TES, TFAP4, TFCP2, TFDP1, TFDP2, TFEB, TFEC, TGFB1I1, TGIF2, THAP1, THAP4, THAP7, THRA, THRSP, TICAM1, TIGD5, TIMM8A, TIMM8B, TLE1, TLE2, TLE6, TLX2, TLX3, TMPO, TNFAIP3, TNXB, TOB1, TOE1, TOX, TOX4, TP53, TP53RK, TPRKB, TRAF4, TRAF5, TRAF6, TRIM11, TRIM16, TRIM2, TRIM21, TRIM23, TRIM26, TRIM27, TRIM29, TRIM32, TRIM35, TRIM37, TRIM39, TRIM44, TRIM47, TRIM62, TRIM69, TRIP13, TRIP4, TRMT1, TSC22D3, TSG101, TUT1, TUT7, U2AF1, UBA3, UBE2W, UBR7, USF1, USF2, USP49, VAV1, VAX2, VDR, VGLL2, VPS72, WASL, WDFY2, WT1, WWP1, WWTR1, XAB2, XBP1, XIAP, XRCC3, XRCC6, YAF2, YEATS4, YY1, ZBBX, ZBTB1, ZBTB18, ZBTB25, ZBTB26, ZBTB37, ZBTB44, ZBTB46, ZBTB49, ZBTB5, ZBTB6, ZBTB7B, ZBTB8B, ZC2HC1A, ZC3H10, ZC3H15, ZC3H8, ZCCHC14, ZDHHC12, ZDHHC13, ZDHHC16, ZDHHC17, ZDHHC19, ZDHHC2, ZDHHC20, ZDHHC21, ZDHHC24, ZDHHC3, ZDHHC4, ZDHHC5, ZDHHC6, ZDHHC9, ZFAND5, ZFAND6, ZFHX3, ZFP28, ZFP36, ZFP36L1, ZFP64, ZFP82, ZFP91, ZFYVE16, ZFYVE27, ZGPAT, ZHX1, ZHX2, ZHX3, ZKSCAN1, ZKSCAN4, ZKSCAN5, ZMAT1, ZMAT2, ZMAT3, ZMAT5, ZMIZ2, ZMYM3, ZMYM4, ZMYM5, ZMYND11, ZMYND19, ZNF148, ZNF169, ZNF18, ZNF2, ZNF207, ZNF212, ZNF219, ZNF22, ZNF23, ZNF230, ZNF24, ZNF25, ZNF250, ZNF263, ZNF274, ZNF276, ZNF296, ZNF317, ZNF32, ZNF324, ZNF329, ZNF334, ZNF385B, ZNF394, ZNF397, ZNF398, ZNF410, ZNF414, ZNF444, ZNF446, ZNF449, ZNF451, ZNF462, ZNF473, ZNF496, ZNF503, ZNF513, ZNF524, ZNF558, ZNF566, ZNF580, ZNF585A, ZNF593, ZNF606, ZNF622, ZNF641, ZNF653, ZNF655, ZNF687, ZNF689, ZNF697, ZNF707, ZNF764, ZNF770, ZNF8, ZNF821, ZNF830, ZNRF1, ZPR1, ZRANB2, ZSCAN2, ZSCAN20, ZSCAN21, ZYX, ZZZ3
